Paper: PMC2709661 (part 3 of 3)
Source: Rummagene, which extracts columns of genes from supplementary tables. Genes are given as human symbols even where the study used another organism, and not in the table's order.

Column: 1471-2164-10-252.nxml--Name
Caption: in HFF and HMVEC included 'immune response' and 'response to wounding' (see Additional file **1**)  Common cytokine-independent gene expression changes in T. cruzi-infected cellsIFNB1CCL5LOC126520215941_atLOC400740ZBTB7ASSH2CARKL1565716_atSLC24A4LOC283761SYTL3FLJ35390IL17RESIM2FLJ14213231673_atTSNARE1234510_atPANK2B3GNT2241657_atSTIM1KLF4HIST1H2AJHIST1H2AIFNDC3AB4GALT5SPP1CD55LYSMD2PTPN11PKP4MGC52110MYT1
Genes (24): SLC24A4, TSNARE1, SYTL3, MYT1, FNDC3A, B4GALT5, STIM1, ZBTB7A, PTPN11, SIM2, IL17RE, SHPK, SSH2, CD55, H2AC13, B3GNT2, PKP4, SPP1, H2AC14, IFNB1, LYSMD2, CCL5, PANK2, KLF4

Column: 1471-2164-10-252-S3.xls-Sheet1-TABLE_S3_Gene_expression_changes_in_T_cruzi-infected_HMVEC_24_hr
Caption: and human foreskin fibroblasts (HFF) at 24 hours post-infection and prepared for hybridization to HG_U1**3**  Additional file 3Table S3 – Gene expression changes in T. cruzi-infected HMVEC 24 hr. Gene expression changes occurring in human microvascular endothelia cells 24 hours after infection with T. cruzi. The data shown corresponds to probes for transcripts showing an intensity increase or reduction of 2-fold or greater (p < 0.01) with respect to their matched controls according to the analysis with Rosetta Resolver Biosoftware 7.0  Click here for file
Genes (1523): PXMP2, TMEM62, MTR, CEMIP, TAP1, NFIA, OPN3, SAR1B, ABCC10, LANCL2, KIF3C, SACS, PMAIP1, TRAK1, UBR7, GUF1, HELZ, TLK2, ST7, PAPPA, CCDC25, OIP5, CPT2, BMP4, RFC3, ASRGL1, UFL1, ZNF875, S1PR3, PDE6D, KLK4, FNDC3A, ACTR2, SELENOO, LAMP3, AKR1C1, KIAA1143, PTPN2, ADARB1, ADPRS, PHF11, BRD3, MIB1, AUH, SUV39H2, PEX5, RNF114, PPP2R5E, ANKFY1, TRIM25, PSRC1, UACA, LTA4H, TXNIP, SP100, FKBP14, PCBP4, PSME1, DCHS1, MEGF6, PARP4, FMNL3, UNK, NEK2, RPL37, SQOR, CYBRD1, SLC15A3, NFKBIA, NECTIN2, DUSP18, PLEKHA1, ARHGAP29, DAAM1, UGGT1, JAM3, C3orf49, SLC39A10, TRIM5, ACER3, PAEP, DCBLD2, TM6SF1, CSNK1A1, TENT5A, HGSNAT, CFAP126, CCNG2, CYYR1, KLHL20, LSM11, RAB33B, HOOK3, HNRNPD, RAD52, CCNB1, STOM, DDX11, DOCK5, SAT1, RAB3GAP1, CMTR1, KIF23, R3HDM2, RILP, LTBP2, CDK6, CAT, RNGTT, DCPS, C8orf74, PDLIM3, GET1, TRAK2, TULP4, PIP4K2B, PABPC4, ZNRD2, H2AC18, CABIN1, NFE2L3, ZCCHC2, ERMP1, PPIF, THOC5, BATF2, TPCN1, DOCK2, TUBB, SPTBN1, SOX4, GNG7, NAP1L5, COL1A2, GIT2, SLC2A10, BTD, KBTBD2, KANK2, AKAP7, CBX5, RAB3B, HMGB3, VWA8, GTF3C2, ATXN2, ARHGEF12, AGRN, PSMA2, PTGS2, H1-0, RPL4, ZFP62, ARHGEF10, ABHD2, JCAD, APOL1, TSNARE1, CENPN, SP1, DDX5, TAMM41, NPEPPS, ERLEC1, TSPYL4, PPP6R3, HAUS6, KIT, GAP43, FBLIM1, NCOR1, MTMR3, CENPE, ARRB1, FANCD2, IMPACT, CSNK1G3, PRKCA, HNRNPC, SDAD1, SNRPG, TNS3, UXS1, RGMB, TMEM266, HSDL2, MYCBP2, GIPC2, LSM4, CCDC178, SEMA3C, INPP5A, CD99L2, FARP1, CCL5, STK32B, MAP3K20, BAZ1A, HAGH, BCAT2, SLFN5, HPSE, TSPAN16, RBCK1, POLR1B, PLGRKT, CXCL11, RAB29, HECTD1, SLC25A28, DNAJA1, RGCC, CDC42BPA, PDGFC, METTL1, POGLUT2, CEP78, RALGDS, BCR, NUDCD1, TCF4, USP53, KLF2, B2M, LYVE1, XPR1, C1orf115, PSME2, PLA1A, SPTSSA, PREX1, SRI, RBBP9, RPS23, RECQL5, MGAT5, MYBL2, VLDLR, KDM4B, UEVLD, SLAMF9, MASTL, ITGBL1, TMEM123, CSRNP1, EPOR, CCDC68, CDHR5, RHOBTB3, OXTR, MAP2, UBE4B, MSX1, ALG9, TMEM171, TRIM22, DGUOK, DHRS7, IFITM1, CHEK1, ERAP2, MYL6B, WDR54, MAP3K12, AIF1L, ZFYVE26, RCC1, BKGD, ANKRD28, LMCD1, CCR5, TNKS, DUSP22, IKZF1, ABHD5, DCP1A, BCORL1, MCM4, ALDH6A1, SLC22A4, SRSF8, TNFRSF10D, B3GALNT1, MRPL30, RABGAP1L, ALKBH7, TAPBP, IRF9, GNG12, SRPK1, TNFSF13B, CPNE1, MLXIP, IRF7, NSG1, ZNFX1, KIAA1217, H2AZ2, PARP12, FMR1, ELMOD2, RPL13A, NEURL1, EVI5, HNRNPA0, L3MBTL3, IFITM3, LGALS3BP, KLHL9, F2RL2, CCL14, ALDH1A3, RGS4, HDGFL3, CLCN4, PPM1K, LXN, CTSS, POLDIP2, EPB41L5, SLC67A1, TMEM204, ISOC2, ARMCX1, YIF1B, GCFC2, UBE2L6, EIF4G2, LGALS8, DNASE1, CAMK2D, BRAP, EXOSC2, ADCY9, GLS, PLD1, SSH2, RHEB, IL17RB, KIAA0232, MAPK8IP2, BTG2, ABCA8, NINJ1, POSTN, AGO2, PPP6C, PINK1, POC1B, MXD4, BCL2L11, NFIC, SPC25, FILIP1, FOXM1, FASTK, TMEM107, TFAP2A, SCMH1, RAB8B, ROR1, ETV7, HERC5, SEC14L1, NUMA1, TSN, NRBP1, CCHCR1, TRAM2, SCD5, PPP3CA, CYP1A1, MIMS2, IFIT2, TNFSF18, EXOSC6, ARHGAP24, EML4, NPHP3, TSPAN6, GMCL1, MDK, PGAM5, CPEB2, CERK, IDO1, TMTC4, C17orf58, ELAPOR2, SECTM1, RBM4B, SLC3A1, FOCAD, PSEN1, ZNF260, PANK2, PTPA, ARHGAP19, NUF2, DNPEP, SNAI2, EGR1, PKIA, AOPEP, SRPRA, EFHC1, MAD2L1BP, DUSP5, CTNNBL1, MBNL1, FANCI, MAP2K2, KCTD12, PRKD2, INHBB, RGS13, EEF1A1, TNFSF10, MCEE, BRSK1, MSRB3, SAC3D1, ZDHHC12, CLCN3, BIVM, D2HGDH, CTNNBIP1, BMP2K, TRANK1, UBE2K, DKK2, YPEL2, RUBCN, ALAD, IQCF3, CYB5R4, MN1, NIN, FARSA, CRIPT, UBA5, SWI5, POLR2L, FST, KATNB1, CBL, CREBL2, RIGI, HMGA2, RPS15A, KIRREL1, SMARCA5, RNASEH2A, ITGA4, ENSA, TDP1, HEATR1, BTN3A3, NAA40, KIAA1671, EXOC5, CCDC92, SLC25A51, ZNF200, P4HA3, ALG6, PANX1, C3orf52, TRIP12, CNTNAP1, ACP3, NT5E, IRF1, XAF1, ASL, IQGAP3, SPOCD1, SYNRG, TNS1, NMT2, PYCARD, SCD, IFI6, EML3, IFI35, LRRC8A, CPD, PML, RTP4, DPH5, MED12, PSMB9, MTUS1, RARA, ICMT, NFKBIZ, PSMA3, INSR, CNDP2, MUC5AC, OBP2B, NSMCE1, XRN1, CTTN, LGTN, STAT1, PPP2R5C, LRRC17, SLC16A3, CD24, ATMIN, PCYOX1, ITPKB, USP7, ABI2, CXCL10, UBE2D2, GCH1, MORC4, CETN2, ATF3, DPYSL3, CASP4, SPAG5, STIM1, NFIB, GRINA, GTF2B, TLR3, SHPK, ARSD, POLH, MYCBP, SLFN12, CCNDBP1, IFT80, CXCR4, CNIH1, ITGAV, PIEZO2, SCARA3, H2BC21, CGNL1, MAP3K15, NCR3, ATP2C1, CDCA7L, MNX1, HAPLN3, SPPL2A, IRF2, SH3BP4, MYO5C, IFI44, SOCS1, MACROH2A1, MEST, IFI27, TSC2, MOV10, GBP4, TMEFF2, USP4, KCTD10, NCKAP1, PXMP4, TMEM106C, GOLM1, ZYG11A, AQP1, HNF4A, NAAA, SLC25A36, GM2A, FLRT2, FAM89B, XPOT, ZBTB44, ZBTB40, PRUNE2, G3BP1, PAXIP1, BUB1, FAHD2A, TIMM21, LACTB, WDR43, RNF144B, POMGNT1, APPL2, CERKL, SGSM3, METTL9, SPATS2L, RPL22, TRPM6, RPL35A, PREPL, CD55, TRADD, ABCD3, ZNF638, EFEMP1, AQP2, BCL2L13, NUDT16, FGFR1, SLC25A29, ERCC2, NOX4, HEXD, DIXDC1, GINS4, GPATCH11, TLE1, NUDT21, SKP2, CXCL8, CCND3, YY1, LOX, VAPB, NECAP2, RANBP2, CYP4X1, PANK3, PLEC, CALCOCO2, MTPN, IGF1R, TIA1, ATG7, OGFR, ZNF532, BLTP2, EDEM1, RIN2, ZNF91, PI4K2B, FBXO11, THOP1, DAPK1, PRND, ATP6V1B2, B3GNT2, TCTA, EIF4EBP2, DMRTC1, KAT2B, SNCAIP, GLTP, CXADR, DNAJC1, TOP2A, PTPN11, PARP14, TIPARP, SULT1E1, CSGALNACT1, LGMN, MTCP1, TAP2, RPS29, ING4, RSAD2, SOS2, PIGP, N4BP1, PEG10, GIMAP2, CDCA8, RNF144A, IFI30, KDM5B, ZNF521, DLL3, ICAM3, TNFAIP3, TTC3, BST2, PIGL, SLC71A1, TFEC, MAPKAP1, RGS20, SLC13A2, CSTPP1, HELZ2, RAPH1, NCOA7, G2E3, FLOT2, AURKC, GALNT11, CD109, RNF149, TRIM21, ERLIN2, CNTNAP3, CCDC50, IRAG2, PLAU, PLSCR1, CEBPD, SYTL3, GPALPP1, FN1, CDK14, GTPBP1, TXNRD2, ABCC12, TCAIM, ZMIZ1, CASP1, ELF2, SOX18, GLIS2, DHFR, TBL1X, COP1, LBH, NUDT5, LFNG, JARID2, FAR1, PLEKHM1, MAOA, MTCH2, HES4, RFC5, CHDH, ABLIM1, USP18, VKORC1L1, DACH1, PTPN4, DSEL, BZW2, NCOA1, RASL11B, CDC6, VIRMA, HLA-B, HS2ST1, FAF2, CARNMT1, EMCN, CRTAP, GAMT, TBC1D16, NEXN, PNPT1, IFNAR1, SAMD9, RAPGEF5, TNFSF4, ACO1, SOX17, KRT19, LIMS3, ANGPTL1, ALDH7A1, ARPC4, RIPK1, SNRPN, CRYZL1, SAMHD1, RCC1L, VWA5A, BAG1, DTX3L, ZDHHC21, ETV6, FOSL1, TGFB2, HOMER3, CENPF, MOSPD1, PALMD, CARD10, F2RL1, MOG, C5orf24, FAABTP, NDFIP1, E2F7, AMIGO2, NLRC5, CHMP5, TNIK, HAS2, CYB561, ASPM, CX3CL1, CXXC5, NOL9, NEK4, BNIP2, CXCL16, MGAT4A, YKT6, ZDHHC3, UQCRB, PCYT2, GBP3, RSBN1, PLLP, TMEM80, M6PR, RBM25, MLKL, PTGFRN, NMI, PIK3CB, PVR, ARL5B, RFC2, SERP1, KCTD7, CAMSAP1, TINF2, FAM76B, MAP1B, NEDD1, COL5A1, ANKIB1, TWIST1, TACSTD2, TFRC, NCOR2, DYNC2I2, DGKZ, RNF19B, GPR161, SMN1, PGM2L1, NUP155, TMEM41B, ARHGAP8, G3BP2, TSPAN31, KPNA1, GABRE, HEMK1, ANKRD50, SGSM2, DTNB, BTN3A1, CYB5R3, EPHX4, DEPDC1, GABRB3, PARPBP, OAS3, RAB9A, ZMAT3, NAA16, NRP2, GALNT10, TADA3, KIF9, FAN1, IL18BP, YES1, CD274, TCF3, HLA-E, ARHGAP35, SORT1, FAAP100, MX2, MMAB, CD200, RUNX1T1, MAB21L2, COQ10B, DBN1, SPATC1L, MCC, BLZF1, SLC26A2, CASP2, WASF3, NF2, GNB5, PCDHB5, RFLNB, SPDL1, SLC66A2, DHX36, R3HCC1, FAM216A, FERRY3, GRSF1, ISG15, MAGEH1, BPNT2, CEBPB, PCBD2, IL17RE, HMG20B, AIFM2, KIF20A, ANP32A, MYO1B, EIF4B, IFI44L, ARL16, FRG1, PDLIM7, FOXN3, RIPK2, ZNF326, BRI3BP, FH, MACO1, TRIM6-TRIM34, H2AC13, ARHGEF6, SMCHD1, ABTB2, PLEKHG1, TMEM9B, EIF2AK2, APOL6, PRRC2C, CTSB, GNB1L, LMO7, VDAC3, SPATA13, UBL3, RPRD2, GOLGA1, GLMP, ELK3, OASL, SMCO4, PLAAT4, TAF15, TWF1, CCNY, IL16, BAG6, SERBP1, BABAM2, CNTNAP3B, FGF2, TAF12, ZC3HAV1, VASH1, IFI16, RPL35, PMEPA1, PRKACB, RRM1, COL13A1, WNT6, HYCC1, MYD88, IFIH1, KRTAP4-7, HIVEP1, RGL2, ZBTB7A, KLF12, TPGS2, CXCL2, PGM3, CALM1, ANAPC16, CTBP1, MICAL2, DDX20, B3GALT2, KLHL13, TRIM26, NUDT3, MID1, GXYLT1, ARHGEF7, PTP4A2, FYTTD1, NDUFA5, SLC25A15, ERBIN, PRR11, C18orf54, USP31, ZNF148, CD47, SLC9D1, PARN, COBLL1, HSPA1A, EIF2S3, HSPA1B, ITSN1, NSD2, RAB2A, ATAD2, UNC93B1, BMAL1, C1S, PPP1CB, KLHL24, CCM2L, SPSB3, CCL8, GMPR, GBP2, KLRD1, SMAD2, UBASH3B, TMCC3, TRIM14, AFF3, L3HYPDH, ADGRA2, ATRN, CRLS1, CD93, FUT6, ITGA6, RAB15, DAPK3, CAPZA1, SLC24A4, DLGAP5, PHF21A, AURKB, TANC2, RPS10, FYN, BIRC3, NPM1, SMG1, NRP1, ELMO1, GPBP1, EHD2, ACSL5, SHROOM2, RETREG2, CDK19, ARMCX4, RASSF2, FAM194C, KAT8, NAV1, PFAS, RGS5, HNRNPDL, AGPS, NFATC2IP, BTF3L4, OXCT1, GRIN2C, BTG3, NCAPD3, DNAJC21, JAG1, ZNF561, MTSS1, RHBDF2, NHSL1, GPANK1, C1orf198, SQSTM1, RPL31, TMEM42, CTPS2, ABCC4, PLXNB2, RAB24, MKI67, ERI3, CFB, NQO1, SLC18A2, PARVG, CTNNB1, MDFIC, CMTM3, IFIT3, NRROS, ORAI2, KLHL5, SLC16A4, PDLIM5, ACOX1, DLG1, SH3YL1, TMEM259, TPR, ENOSF1, CASP9, MPHOSPH9, RNF213, RGS9BP, FTSJ1, KCNAB1, HLA-G, IL6, POLK, NT5DC2, GPR4, SLC44A2, PSMB8, H4C14, CMTM4, NYNRIN, RWDD4, MYG1, PLPBP, UBA7, IFITM2, SSB, AKR7A3, PPP3CB, ACACB, RPL17, SORBS2, TTLL5, BTN3A2, SMC4, DUSP7, RNASEH1, PCDH9, TRAPPC2, AHNAK2, ZFP90, MCTP1, TMEM39B, MX1, AP1S2, APOBEC3F, FRMPD3, PAX3, SCARB2, TOX2, SMTN, MPHOSPH8, PRKAB1, MTAP, RPL15, TMC6, KLHL42, AJUBA, TCEA3, FLACC1, CHRND, EMC1, ZFYVE21, CD59, PXK, PDCD6, DVL1, TAF9B, FNBP1, LYSMD2, VCAN, JAG2, CBR4, HIPK1, CTSV, CASP7, NUB1, IL15RA, HHLA1, RPS6KC1, EEF2K, SRSF10, SUPT16H, CSF1, MBNL2, RAB22A, NUTF2, ADAMTS6, BCL2L1, NAB1, TAF1, PDGFRL, CCDC34, HACD2, RPL28, TMEM164, ISG20, SLC39A9, APOLD1, CHST1, NT5C3A, CNP, SLC1A1, PTMS, PTX3, CEP63, PKP4, FBXO6, B4GALT5, ITGB5, PRPF31, TRIB2, STRADB, GSDMD, CARHSP1, AACS, PCGF5, HLA-C, USF2, COL12A1, KIF1B, MAN1A2, MMP16, SLC12A4, EPSTI1, FKBP1B, NDUFA9, FAM168A, MGARP, SAMD9L, DICER1, PARP10, NUCKS1, HLA-A, RAB40B, MPRIP, KLF4, RLIM, EGLN1, CPSF1, SEMA3G, JADE2, KLF7, JAK2, EPAS1, HAPLN1, GTPBP2, DLL1, DOCK7, CENPM, KLHL36, AGTRAP, NBN, SFXN1, CNBD2, DPH2, PNMA2, SLC35B4, MYO5B, CSNK1E, CACNA1I, THUMPD3, SLC7A6, SOD2, LGALS9, MAP3K4, SLC1A3, GSPT1, MOGS, PTPRF, PPP4R3B, PARP9, ZKSCAN1, TMEM140, SEC62, SPRING1, KCTD20, STEAP3, PHACTR4, BNIP3L, OAS1, DNPH1, MSI2, USP15, PRKDC, TCHP, GATD3, CDC45, HMOX1, PSMB10, CDC20, GAS2L3, AGXT, SMAD7, ADAR, HHIP, ANTXR1, PDGFRA, TMED4, PHLDB2, APBB2, FBXO21, SOAT1, TRIM38, MACF1, BTBD7, LIFR, FGD4, ATXN10, CLDN5, GABBR2, IGL, IMPDH2, LMNB2, RPS9, GBP1, NAPA, CDKN3, CEP41, RPS6KA2, DHX58, GPSM1, HERC6, SIM2, SEL1L, POLR1F, RWDD2B, CAPRIN2, VCAM1, BLOC1S6, RBM14, EML1, CDC42EP3, STAT2, SIPA1L2, APOL3, PHLDA1, RAB3C, IGFBP6, ATP2B1, LY6E, UNC5B, RICTOR, TDRD7, ATP2B4, TROAP, RAB27A, LAMA4, PPP5C, KRR1, ZXDB, HAPSTR1, OAS2, DNAJC16, KIF11, ELF1, ZWILCH, WARS1, ZBTB8A, DDC, FOXN1, TLNRD1, ST6GALNAC2, ISG20L2, DDHD2, NTPCR, CDKN2B, C1GALT1, SYT11, TTK, CEACAM1, PSME3IP1, CASP6, UBE2G1, LMNB1, CEBPZ, DYNLT1, MYT1, TPP2, TMEM237, GPSM2, RASA3, LRRC37A, BLOC1S3, TBL1XR1, MYH10, IFNB1, LEPR, SH3D19, MPPED1, CNOT1, CEACAM3, SPHK1, GASK1B, STAU2, SSR1, TMX4, CAPN5, TM9SF3, IFIT1, DIPK2B, PLAGL1, THBS2, C12orf56, THEMIS2, CBY1, TNFRSF14, KRT82, FAM171A1, ENC1, NMB, DERL1, GBA2, HMMR, CENPI, CD86, KCTD15, GCLM, TMX1, CENPW, TNFRSF10A, PKD1, RITA1, KDELR3, NES, CLIC3, BBS9, TRAFD1, FAM219B, MMUT, FAIM2, MCM7, LDB2, OPTN, IFT22, CASP10, APOL2, TMT1A, BCAT1, INF2, RHBDD3, LAP3, CD164, KLHL27, TBC1D2B, DDX6, HADH, THEM4, GINS2, CDR2, DCLK1, FBXL22, MTERF2, CYTL1, AKT3, H2AC14, NR5A2, ARPC1A, GJC1, PLA2G4A, HLA-F, KIF1C, RECK, UBR5, BIRC5, KLHL7, CDCA3, APOBEC3G, KDM5D, SMARCA4, RDX, PTBP3, NNT, IPO5, ULK4, LPCAT2, IRS1, SLC44A1, CNOT7, CTBP2, HDLBP, NRGN, DHTKD1, RRAGC, HUS1B, NAGK, PRKAR2A, TREX1, ATP2A2, ARL5A, TCFL5, SERPINB13, PDE4B, GRPEL2, ITPR2, NDE1, GNAQ, CAB39, FZD4, LEMD1, CCNL1, ZNRF1, SPTLC2, AP1S1, LAPTM4B, OARD1, FZD5, ATF6, IFIT5, TPM1, DDAH2, ADA2, AHNAK, MAML3, USP28, GJA5, GPNMB, SLC35A3, SP110, MRPS16, ZFYVE1, SPP1, AKTIP, HRH3, TSHZ1, CXorf38, STK38L, SF3A1, PREX2, B4GALT6, PRRX1, INO80C

Column: 1471-2164-10-252-S1.xls-Sheet1-TABLE_S1_Gene_expression_changes_in_T_cruzi-infected_VSMC_24_hr
Caption: and human foreskin fibroblasts (HFF) at 24 hours post-infection and prepared for hybridization to HG_U**1**  Additional file 1Table S1 – Gene expression changes in T. cruzi-infected VSMC 24 hr. Gene expression changes occurring in human vascular smooth muscle cells 24 hours after infection with T. cruzi. The data shown corresponds to probes for transcripts showing an intensity increase or reduction of 2-fold or greater (p < 0.01) with respect to their matched controls according to the analysis with Rosetta Resolver Biosoftware 7.0  Click here for file
Genes (327): LMOD1, CHMP1B, GRM3, NEDD1, OAS3, PCDH9, UBE2L6, IL6, SCD, CLN8, NEFM, CCDC86, COP1, CSRNP1, HLA-B, RNF149, ABCB6, MT1M, MSX1, UBA7, IFITM1, IFIT3, ESM1, AFF3, FDPS, HMGCR, TMT1A, SLC15A3, PHACTR4, GBP3, IER2, IL17RE, TRIM38, SPTLC2, HGF, PPM1K, PTPN11, APOL6, NUDCD1, ADAMTS15, ISG15, OGFR, TRIM14, MASTL, SLC24A4, HLA-E, RAB40B, IL11, BTN3A2, OAS2, CCND3, YBEY, XRN1, TNFRSF10D, ZNFX1, ACO1, SAMHD1, SYTL3, FBXO6, LPIN1, RNF213, SAMD9, FNBP1L, TRIM22, SSH2, FOXS1, IL7R, ZC3HAV1, APPL2, SLC7A5, PHLDB2, NR4A2, BCL2L13, ATF3, PCDH17, ZBTB7A, PODXL, AVPI1, RAB27B, TDRD7, RCAN2, MYT1, CIRBP, TNFRSF11B, SIX1, FN1, APOL3, PTGS2, STXBP4, LGALS9, CASP7, SLC25A51, DTX3L, SPP1, PLXNA2, SPATA13, LUM, PDE1A, PARP9, GPATCH11, PKP4, KLF4, TMEM62, RSPO3, HERC5, TMEM171, IRF9, FMNL2, THBD, PRRT1, GREM2, LAIR2, TAP1, TDP1, GPRC5A, IFNB1, BRIP1, NPM1, STAT2, CH25H, CYP51A1, NMI, TLE4, BTN3A1, SLFN5, B4GALT5, IL15, BST2, OAS1, LY6E, SPSB1, TSNARE1, NT5DC2, BCL2L14, ANGPTL4, TREX1, FZD2, CASD1, BATF2, HTR2B, WARS1, PFKFB3, PMAIP1, ZFYVE26, CERK, ATXN1, PPP2R2D, DEPTOR, THEMIS2, MEOX2, CCL5, HELZ2, PLET1, MNX1, PSME1, RNF19B, SLC7A11, PELI2, MLKL, LAP3, TNFAIP6, APOL1, TCF7L2, IER3, RHOBTB1, ITGA2, APOBEC3F, KRTAP1-5, PML, NT5C3A, SECTM1, ELP4, GMPR, IFIH1, H2AC14, DHX58, TSKU, UNC93B1, SHPK, APOBEC3G, PRSS12, ARMC9, GASK1B, TMEM107, MAF, FGF2, FHL1, SESN3, MOV10, ZCCHC2, USP18, GLS, NLRC5, INSIG1, TBL1XR1, ENO2, SLC25A22, PRKD2, PLEKHA4, SLC25A28, XAF1, RSAD2, ADPRS, RTP4, CNP, TRIM26, IFI16, EHD4, RHEBL1, IRF7, OMA1, ICAM3, IFI44L, IRF1, THBS1, EBF1, MX2, TRIM25, CMTR1, HERC6, HMCN1, SMARCA5, CYTIP, APOL2, IFIT1, IL15RA, FGF1, B3GNT2, PARP12, MTMR3, HIP1R, BAG1, CFB, STAT1, TMEM140, HCFC1R1, PLAAT4, CASP1, SAMD9L, CASP4, N4BP1, TRIM5, PARP14, HES4, MSMO1, EIF2AK2, TAP2, HNRNPA0, SIM2, SP100, ADAMTS5, ITPRIP, STAMBPL1, IFI44, TRIM56, PSMB8, PHF11, FNDC3A, SPATA7, TNFSF13B, RICTOR, LYSMD2, FZD4, H2AC13, ITPR3, STC1, HK2, LGALS3BP, RFLNB, ANK3, GOLM1, TENT5A, TSLP, SIPA1L3, OASL, PSMB9, NAMPT, IFI35, HLA-C, STIM1, IFI27, ARID5B, LGR5, ISG20, IFI6, IFIT5, TMEM35A, PANK2, RIGI, TRPC6, TP53INP1, ZMAT3, RIN2, FZD8, CD274, ADAR, MYD88, TRIM21, TOX, TLR3, SP110, RUNDC3B, PRKCA, PBX1, RBCK1, GBP1, ATP10A, TNFSF10, PLAUR, UFSP2, RIPK1, TRANK1, NCF2, EPSTI1, FAM111A, PAAF1, IFIT2, PNPT1, PDE4DIP, FMR1, HLA-F, ELF1, MX1, PARP10, SLC16A9, PLSCR1, CD55
